Paper: PMC12784767
Source: Rummagene, which extracts columns of genes from supplementary tables. Genes are given as human symbols even where the study used another organism, and not in the table's order.

Column: animals-16-00005.nxml-Table_4-Gene
Genes (22): GAPDH TF MYL6B ENO3 MYBPC2 PGM1 CRYAB SCN2A TPI1 ALB GPD1 PYGM GPI MDH1 FABP3 MYL11 TNNT1 MYL1 HBB ATP5F1B CA3 HSPB1
